Paper: PMC10998324
Gene lists read by software from the paper's tables and supplementary files (Rummagene). Names were converted to human gene symbols, whatever the organism studied; row order is not kept.

Column: 12943_2024_1988_MOESM1_ESM.docx-1-Gene
Genes (16): SLC2A1 HK2 CD36 FABP1 LDHA SLC27A1 ACADL FASN SCD ACADM ACOX1 GAPDH ACAA1 PKM EHHADH ACLY
